Paper: PMC3807757
Source: Rummagene, which extracts columns of genes from supplementary tables. Genes are given as human symbols even where the study used another organism, and not in the table's order.

Column: v1.xml-Table_1-Genes_Involved
Genes (5): MYD88, PRDM1, TNFAIP3, TP53, TRAF3
